Gene lists read by software from the paper's tables and supplementary files (Rummagene). Names were converted to human gene symbols, whatever the organism studied; row order is not kept.

Genes (30): ALG13 AREG BCAS2 BCL2A1 CACYBP CCR7 CCT4 CD69 CD83 DNAJA1 EIF4A3 FTH1 GPR183 HSP90AB1 HSPE1 ID3 IFI30 IFITM1 JUNB LMNA LY9 NFKBID NR4A2 PHACTR1 RPL41 TUBA1A YBX3 ZFAND2A ZFP36L1 ZNF331
Column: Table2.XLSX-Sheet1-Genes

Genes (28): ACADVL ALB ANKRD37 APOA1 APOA2 APOC1 ATF3 BAG3 BTG2 CCL4 CFLAR DUSP2 GADD45B GLA H1-10 H1-2 HSH2D HSP90AA1 HSPA6 HSPB1 HSPD1 HSPH1 IER2 JUN MRPS6 RGS1 RRBP1 SAT1
Column: Table2.XLSX-Sheet1-Genes_1

Genes (27): ADGRE5 AHNAK AKAP9 DNAJB6 EGR1 FOS FOSB H1-3 H1-4 H4C3 IRF1 MAP3K8 MT-ND6 NFKBIA NFKBIZ NR4A1 PELI1 RNF213 SLC38A2 SQSTM1 TCF25 TNFAIP3 UBALD2 VPS37B WDR74 ZFP36 ZFP36L2
Column: Table2.XLSX-Sheet1-Genes_2

Paper: PMC11163121
